Paper: PMC13763303
Source: Rummagene, which extracts columns of genes from supplementary tables. Genes are given as human symbols even where the study used another organism, and not in the table's order.

Column: v1.xml-Table_2-Gene_Name
Genes (40): ASB10, ATP5IF1, ATP5MC2, ATP5ME, CD44, COQ10A, CREG1, CRYAB, DYNLL1, ETV4, FABP4, FASN, FBXW5, GALNT17, GOLT1B, GPC1, GPR157, H2BC5, KCNJ18, KIT, KLF2, MAFA, MRPL57, MT-ND4L, NANOS1, P4HA1, PFDN2, PKD1, PLEKHH3, PPIC, PTOV1, RGS4, RPL35A, RPS29, SRGN, TEDC1, TMEM238, TRAFD1, TRAPPC12, ZNF865
